Paper: PMC12610823
Gene lists read by software from the paper's tables and supplementary files (Rummagene). Names were converted to human gene symbols, whatever the organism studied; row order is not kept.

Column: ijms-26-10731.nxml-Table_2-Genes
Genes (10): CASP3 IL2 PPARG MMP9 ACE CXCL8 JUN MMP2 ALB APP
